Paper: PMC4779238
Source: Rummagene, which extracts columns of genes from supplementary tables. Genes are given as human symbols even where the study used another organism, and not in the table's order.

Column: 13148_2016_190_MOESM7_ESM.xlsx-139_validated_MSREqPCR_assays-UCSC_REFGENE_NAME
Genes (56): SOCS3 RSPH1 LGI2 MIA3 ABHD10 PTF1A MTHFD1 KIF26A TBXT HSD17B12 SARM1 C6orf47 VENTX CD302 PFDN1 NPDC1 BRSK2 FOXQ1 RRN3 NETO2 IRX5 COX6B2 FOXG1 ZNF549 SBF2 PTCHD3 FOXK1 SLAIN1 RGS20 NXPH1 MYOM2 SOX17 EP400 HIP1 ANKRD34C TMEM17 RAB3C HLA-DPB1 NUDT12 RASD1 BCAN ARHGEF26 SHF ADGRB3 LDB1 F5 EMILIN2 DIP2C RBFOX3 KCNN2 CRB2 ZNF345 PRKCQ ATP9B ESYT1 SORCS2
